Paper: PMC8408128
Source: Rummagene, which extracts columns of genes from supplementary tables. Genes are given as human symbols even where the study used another organism, and not in the table's order.

Column: jcav12p5967.nxml--Target
Caption: including 7 DmRs (IL16, CD48, CCL19, SELL, BLK, LY9, and TIMD4) and 1 DlncR (FAM**3**)  DmRs and DlncRs with more than 15 connections in the co-expression network in yellow moduleIL16CD48CCL19SELLBLKLY9TIMD4FAM30A
Genes (6): KRT72, PTGDS, CETP, TIMD4, LRRC26, GAPDH

Column: jcav12p5967.nxml--Gene_name
Genes (7): LY9, IL16, SELL, TIMD4, CD48, CCL19, BLK
